Paper: PMC11390650 (part 2 of 2)
Gene lists read by software from the paper's tables and supplementary files (Rummagene). Names were converted to human gene symbols, whatever the organism studied; row order is not kept.

Column: Table_1.xlsx-Fig_4A-C-set
Genes (781): SRGAP3, UNC5D, SYNRG, ENTREP1, NR2C2, COL11A1, GRIA4, ARHGEF1, KCNC3, ZNF827, SGIP1, SLC9A5, DOCK4, ODF2L, VPS33B, HEXD, SERAC1, SUCO, KMT2B, R3HDM1, NAV1, SMC5, CLK2, SUN1, SNX21, UBR4, NBR1, SMAD2, NUMB, TNK2, SCMH1, PLA2G6, SEMA6D, MINDY3, ZC3H14, SCAF8, ANK2, TBC1D13, ZNF142, SHANK2, PTK2, MBD1, PDE9A, CNTN4, PTBP1, PBRM1, ASPH, LPIN1, CAMK2B, MAST4, SEC31A, CAMTA1, BROX, ASAP1, PICALM, CDK11B, PLPP1, PPFIA2, NAV3, TLK2, ACIN1, TENT2, INPP4A, MARK3, FLOT2, WDR35, MARK4, GPCPD1, HMGXB4, ABCC5, SPIRE1, KLHDC10, ANXA7, TBC1D1, TXLNA, ZBTB38, SLC25A25, USP37, ARHGEF40, IARS1, ATG16L2, KMT2E, TFDP2, RBM10, SS18, BMAL1, UNK, SH3PXD2B, PCM1, DHX33, NHERF2, PAPOLA, ARHGAP44, TPM3, CACNA1G, TSEN2, FANCE, SETD2, EPB41, ZFAND6, HM13, ELAPOR1, IGHMBP2, MDGA2, PATZ1, HECW1, AFDN, KDM4C, ELOC, SETD4, ACAP2, PAXX, PPRC1, MAPKBP1, SORBS2, CCNL1, FAM193B, CDC25A, FAM131A, LYRM1, HUWE1, CAMK2G, USP34, MYO9B, ACTN4, GTF2I, SUGP2, SORBS1, TFCP2, ATP13A3, CRTC2, RANBP10, FAM13B, RAB30, CCDC30, DLGAP4, CEP350, FMNL1, MTA1, CLDND1, FNBP1L, PRKX, TFDP1, USP28, ELAVL2, RBM3, RUBCN, CLASP2, DZANK1, SDK2, ST6GALNAC6, SYTL2, MEIS2, YEATS2, SAP130, PINX1, CLCN2, LENG8, PAK6, NUMA1, MIER1, WDR91, TPRA1, DCAF8, CREM, TLE4, EGLN2, N4BP2, PLD3, MYO1B, ZSWIM9, PTCH1, UBE3A, CTDSP2, RAD52, HDAC10, MEMO1, CHTOP, ADD1, STRADA, BUD23, CDH24, LRP12, SEMA6C, ARHGAP21, CEP43, OGDH, MAP7D1, BAZ2B, AGTPBP1, ZNF507, IQCE, TAF4, PUF60, SMCHD1, MFSD8, SRSF7, TMEM132E, SORBS3, PDP1, MARCHF7, KRABD3, OGFOD2, FBRS, RBMS1, POLDIP3, TOM1, MAP3K4, SIRT2, ESCO1, SMARCC2, ALG13, RALGAPA2, ATP2B1, SCN1A, ZC3H7A, ACTN1, ABLIM3, EPB41L1, EPHB6, AKNA, TMEM214, RTCA, PDLIM7, G3BP2, PPFIA1, PALLD, SNRNP70, NR2C2AP, SEMA4A, ANKRD24, CTNS, LMAN2L, BICDL1, GRAMD1A, LARP1B, P3H1, RBM39, ARMC8, CLASP1, LRCH3, VPS26A, ZKSCAN5, TNRC18, SLC2A8, ADAM22, PANK4, GAPVD1, AGAP3, TMEM255A, RUNDC3B, TUT7, MLXIP, HDAC7, DDHD1, PTCD3, SLC6A17, FOXJ3, IQSEC2, WHR1, KANSL1, RTTN, SIPA1L2, AFF4, WDR48, CUX1, ITSN2, RUNX1T1, FNBP1, DPH7, RYR2, MPDZ, STIM1, ATF2, ACACA, PPIP5K2, FBXW11, PEX26, DAGLB, CYBC1, TRRAP, CARMIL1, HDAC5, NFYA, SCN8A, MBOAT2, CAMSAP2, MORF4L2, RTN4, ZNF532, ELF2, SLIT2, PTPRD, TMX3, TCF12, JAG2, MLLT10, CPEB4, VRK3, ANKRD12, EHBP1, MYO6, WDR17, ITGB3BP, ENDOV, EPHA5, EWSR1, BEND5, RAB3GAP1, NRXN1, ITSN1, STXBP2, KLC1, PPP6R3, RGS12, R3HDM2, CLK4, STAG2, MATCAP1, TENM2, SYNJ1, HERC3, ROBO2, CACNA2D2, FLNA, HECTD2, FIS1, USP35, CCSER2, ATXN7L1, TAF1, BRD10, TARBP1, PHLDB1, ASAP2, MYO19, MAPT, SRSF6, PLEKHG2, EVI5, MBTD1, MTMR12, EML5, KMT5C, DNM1L, EIF4ENIF1, MCF2L, DGKQ, NTNG1, CAMK2A, FDXR, SNCAIP, PHACTR4, NECAP1, FAM171A1, TMEM63C, TEAD1, ZNF45, ENAH, ACSS2, PRRC2C, KCTD9, ABHD18, LAS1L, WIZ, APLP2, SMARCE1, PCGF1, ABLIM1, RAPGEF6, ADGRL3, APBB3, ITPRID2, ASTE1, ZNF384, AP1G1, ACOX3, SRRM4, FBXL16, CAMTA2, NAV2, TTBK1, FIP1L1, MAP4, RSRC2, MAP2, GUSB, ARFRP1, TPD52L2, VCAN, DPF2, TBCEL, INO80E, DIAPH1, CAMK2D, SGCE, SPEG, HS6ST2, PRR14, ATE1, QRICH1, KCNT2, VAV2, IST1, SUZ12, RPAIN, CLIP1, LTBP4, SLC4A7, TIA1, CPLANE1, TEPSIN, DOCK7, UNC13A, ZFYVE16, FAM184A, EML6, STRN3, MEF2D, KCNAB2, BICRA, GABBR1, PAN3, KIRREL3, STARD4, EYA1, PHF20L1, LCORL, MAP9, N4BP2L2, ZSCAN18, MADD, ZCCHC14, MEAF6, SUN2, PTPRK, ABI1, POLG, PLEKHA5, CDK2, SENP6, TRA2A, TRA2B, UBR2, CNOT2, TBC1D14, NSFL1C, ADD3, TERF1, TEX30, NCOR1, ARHGEF11, MDN1, TMEM200A, DIP2A, CCDC66, FBRSL1, KCND3, SRSF3, TJAP1, VASP, CPEB2, ADGRB3, RBM5, RGS7, KCNMA1, KANSL3, IQSEC1, PRR3, MTMR1, PHKB, CACFD1, CSTF2, RCE1, ADGRL2, SRRM3, TARBP2, PER3, MYNN, BNIP2, CBLB, MAGI1, PRPF39, NSD2, MTCL1, TAC1, HERC4, PRKCG, CDK5RAP2, EDEM3, NIN, NLGN2, MEGF6, ARNT, ARIH2, CYRIB, MPI, RETREG3, ABLIM2, DNAJC13, MARK2, PI4KB, RIMS2, RCC1, CCNE1, CELF2, WNK1, INTS13, ANO4, NOTCH3, MTHFD2L, PCBP2, SPATA6, UBP1, DNAAF9, RBMS3, TIAL1, VEZT, RFFL, TCERG1, CNTRL, KANSL2, ENGASE, CCNT2, AAK1, EZH2, SDR39U1, BCL9L, PCSK7, DDX42, RANBP2, ATP8A1, EP400, MEF2A, HEATR3, IFFO1, PFKFB2, DTNA, VLDLR, RAPH1, SLMAP, PRKAA1, ZCWPW1, ATG16L1, MYCBP2, AHCYL1, SZRD1, PTPRS, WDR90, ANKRD10, RHOQ, PIGQ, SCN2A, PRKDC, CPSF7, LDLRAD4, ECE1, NKTR, MACF1, KDM1B, PPFIBP1, BAG6, SLC25A26, GSE1, ABCD4, TCF7L2, C2CD5, MPHOSPH9, ZSWIM4, SNRPA1, PTPN4, PAK3, PARD3, CDC42BPA, ARHGAP18, SRCAP, EXOSC1, MTMR3, BRPF3, S100PBP, FRY, AUTS2, ERBIN, CDK8, KCNQ2, DPY19L3, DMXL1, APBB2, TBC1D23, ILF3, CCDC134, TNFRSF12A, TRIT1, KIF21A, CSMD1, EPN2, FXR1, CLN3, TRIM11, MICU1, FLNB, DMTF1, MTSS1, FAT1, ARHGEF12, SYT7, DAAM1, EIF4G1, BPTF, ARHGAP23, CACNA1A, KIF1B, KDM6A, RALGAPB, OSBPL6, OXR1, ATG13, POMT2, NRBP1, PUM1, OSBPL3, TYK2, CEP78, FNIP2, TRIP12, SEC16A, SLC66A2, SETD5, EPS15L1, ARFGAP1, AHCTF1, NEK1, MTFR1, USP54, TRIM9, CASK, ANKRD6, TTC8, PKM, ZDHHC16, CLIP2, TMEM11, DMD, TSPOAP1, USP16, NRIP1, MYEF2, GRIA3, KDM1A, DENND4C, CACNA1C, UBTF, ZNF638, AZIN1, RIMS1, PRDM2, PFKFB4, CTTNBP2, PHC3, KIAA0232, DLG2, AKAP8L, CTNNA2, GOLGB1, UBE2H, RIF1, BBX, DMPK, ATP11B, NFAT5, FAM168A, COL23A1, MIA2, MAP3K9, JAKMIP3, LMF1, POMT1, WASHC4, ZMYM4, MYOF, SCUBE3, CRTC1, MSI1, RERE, MFF, RHBDL3, CAMSAP3, SHKBP1, FKTN, INTS10, RPRD2, STX18, SCN3A, EMSY, LSM14A, LMBR1L, SHF, RBM26, BCORL1, PHC2, CDC7, TMEM39A, LUC7L2, ZFAND3, UNC79, NRXN2, JMJD1C, ABHD16A, OFD1, SMURF1, ATXN2, PCGF6, METTL8, AMBRA1, AKAP8, PRRC2B, LRIF1, ZNF317, PORCN, DLST, ZFYVE27, CAST, SLC37A4, GPBP1, ZFAND4, SENP5, TMEM120B, MAGI2, NHS, DOT1L, HYCC2, FGFR1OP2, BTBD10, PKD1, YTHDF3, KANSL1L, VKORC1L1, TCOF1, QTRT2, CNIH3, CLK1, APIP, BBS4, DOLPP1, ELMO2, PTPRF, SSR1, TANC2, CCNYL1, DRD2, FMNL2, ARMCX2, PNKD, MAPK8IP3, LUC7L3, MEGF11, TNRC6A, KIF23, SKP2, ARHGAP1, DCTN4, ARHGAP12, SENP7, SRSF11, ADAMTS10, FSD1L, KIF1A, SORCS1, GRIA1, MAGI3, PLEKHA6, BRAF, NRCAM, ADAM23, DOP1A, XIAP, ZNF740, NSMF, RPS6KB2, SLC29A1, SMURF2

Column: Table_1.xlsx-Fig_4F_G-set
Genes (1099): PPP3CA, TMEM181, FGD4, SLC25A29, MKNK2, INTS3, C2orf42, FAM13C, DENND1B, ENTPD6, PXK, INTS12, ENKD1, CASTOR2, CTTN, UBE2F, PLEKHO1, SEMA4G, UBA3, LPIN2, ELP5, CABIN1, PLK3, TMEM62, XYLT2, DNAJA3, PCBP4, GALT, EGLN1, IFT172, FOXP2, ARL6, MANEAL, RRP12, EPB41L5, POC5, NT5C3B, RNF31, MVK, MPP3, SMPD3, PHF8, DDR1, EXT2, VRK1, ABCB6, SLC35D1, HMGCS1, IKBIP, RIMKLB, BLTP1, TNFSF12, RGS8, RMP64, PLEKHM1, CARMIL2, GGA1, APTX, CEP120, GARNL3, ACP1, SHANK1, PLA2G12A, ARK2C, CCDC112, RNF157, CLSTN3, UGGT2, ASB1, RANBP17, CDK7, CLOCK, PPM1M, ATG5, NADK, SAP30BP, SUMF2, PODN, REV1, ASXL1, RC3H2, PLBD2, ABTB3, COP1, ERLIN2, THBS3, SEMA5B, DPYSL4, GRAMD1B, SMN1, GABRA2, ERC2, FER, BIVM, HDAC11, CDC16, PGM3, RHEBL1, SLC25A36, MACROH2A1, TFAM, FBN1, WDSUB1, KAT5, ARL13B, SPECC1L, MGRN1, POFUT2, ERCC2, PTPN12, HAUS1, VAV3, PPP1R12A, TBC1D10A, GDAP1L1, PSPH, PNISR, GCN1, DPY30, SOCS7, RGS6, SMPD4, OSBPL1A, FAM227A, HDAC8, METTL16, IGSF9B, APEH, PGGT1B, SEC14L2, PSAP, DCTN1, ZFAND5, TMEM201, CD151, CEP290, CFAP410, PRUNE2, NSUN3, GFPT2, NAF1, SEMA4C, MTFR1L, CC2D1B, PCLO, CBX4, CHD8, VARS2, RGS20, TP53INP2, PLXNB2, HCFC1, CAPN7, LGMN, CAPRIN2, PITPNM2, ABHD12, CCDC90B, RPS6KA1, MTFMT, GPX8, MAMDC4, SNRNP48, GTF2IRD1, MYSM1, DENND10, SCAMP4, PTS, ZFAND2B, ST3GAL6, TAF6, USP31, TTC23, ANKS3, POU6F1, MINDY1, SRRM1, RBPJ, SLC43A2, HDAC2, CIRBP, FAHD2A, CXorf38, ELMO1, INPP5K, MXI1, EXD2, CRELD1, ATOSA, ABCC1, TWF1, DONSON, LATS1, TRNT1, DCTN3, AXIN1, RNF121, PHAF1, B4GALT4, RNF185, PPP4C, STK33, TMA16, SAMD10, UGGT1, AHI1, HELZ, VANGL2, ANKRD13A, AKAP11, ASCC2, GRAMD4, ELP2, STAU1, PSD3, SETMAR, NPRL2, APH1A, TUBGCP6, SNAPC4, VMP1, D2HGDH, UNC119, ING4, STAT2, ERMARD, ZMYM3, PTCD2, MFSD2A, RWDD3, TMEM234, BLZF1, DNAJC7, PTCH2, STX16, TMEM39B, CNOT4, ATG2A, ENTR1, SUPT20H, INO80C, IDH3B, NUP214, KIF20A, NSD1, ADAM15, DRC4, MGAT5B, ORC3, RBBP5, FANCA, STK11IP, NOL9, HPS1, CACNA1H, NRG2, TSLIG3A, DPP9, PTPRN, RBM41, STK38, ENC1, RPAP3, ELMOD3, CHD6, STRIP1, PCMTD1, CTU2, PNPLA8, ZFYVE26, SLC7A6, MAPK9, ZNF618, ECHDC1, FLAD1, PCDH19, SPIDR, ITGA3, SNPH, SLC27A4, CSNK1G3, VWA8, BEND7, UBE2D3, MOSPD1, EFR3A, TOX2, CEP170B, TTLL7, BDH1, TBL1X, EFHD2, PIK3C2A, SETD3, WDR62, TPRKB, GFRA2, MMP11, FANCL, PARP16, LETMD1, P3H3, UBE2W, SLC6A7, TBC1D15, FCHO1, PROSER3, MTRR, GCLC, IGSF1, SPAG5, RIT1, ACSL4, LIPE, ARRB1, LGR4, TOR3A, MTOR, PCK2, CTNND1, PRPF40B, TWF2, FRMD8, PIGS, M6PR, NUP54, TAF11, ATAD2B, ADAM8, DMAC2, CPPED1, ERP29, EEF1AKMT1, SSBP4, LZTS3, ATP6V1H, ETFDH, PAK4, DDX11, MMS19, PDE2A, CLASRP, UIMC1, ATP2B3, IMMP1L, CAMK1G, GADD45G, MRPL9, ERLIN1, SREBF2, CDON, ATAD3A, PHTF2, ESYT2, MBOAT7, USP21, EXTL2, MTO1, CDKL2, ST7L, TINF2, RBBP9, POLR3C, RNFT2, OSBP2, DYRK1B, ICA1L, FLII, ATPSCKMT, FBXO41, SLC35B1, TRMT2B, SPATS2L, THUMPD2, RCBTB2, GCC2, BLOC1S5, ZFAND1, ELN, POLR1H, ZXDC, EPB41L4B, NCOA7, NETO2, R3HDM4, NDRG4, RNF216, DNAJC27, NEDD4L, NDUFAF5, ARRB2, GMFB, ACTR3B, CPT1C, COL4A5, ARID4A, ABCA7, TMEM50B, SLC20A1, FTSJ1, RPUSD3, AMPD2, DTNB, KIFC3, RAPGEF5, RSPRY1, SEMA7A, ACSL3, MVD, HEATR6, TBC1D31, PPM1K, SCPEP1, OGG1, ATP9B, PSME3IP1, GOLGA4, ZNF341, CUL2, ODF2, FUBP1, UNKL, BEGAIN, NBEAL2, SFI1, ABCG4, SLC16A14, TRIM35, DPH5, TMEM141, SECISBP2, MAPKAP1, ZC3H18, FLOT1, EHMT1, COPRS, KLHL5, SAMD4B, WTIP, FAM120A, TTLL3, GUCD1, NFKB1, NMD3, PITPNM3, CCNK, CC2D2A, CDPF1, AARS2, CCND3, CPSF4, NCOR2, CEP57, FKBP7, TNRC6C, ZBTB17, OSBPL5, HAUS4, SERGEF, DNMT3A, DYNC2LI1, AXIN2, SHC1, ZNF641, PSMD5, BACH2, HAUS5, SLC25A23, MFSD12, NDST1, NAB2, NECTIN2, COA8, DEF8, ESYT1, INTS14, EXOG, MATCAP2, SPEN, MICAL1, GLMN, RALGAPA1, C1orf35, PCDH17, TESK1, RPUSD1, SLC4A10, NBAS, RBM38, HNRNPM, PRMT2, ELAVL4, ALG1, HIRA, DVL1, MAPK7, SNX32, MBD6, ARSA, FMN2, TNIK, HACL2, ZZEF1, CHFR, PREPL, TMEM245, TUB, GBF1, CEP95, NF2, FASTKD4, NPAS4, FTH1, PDGFA, PPP1R13B, ARMC10, SNRPN, MARK1, PTPN23, TXNL4A, ANK1, SLC30A3, NLE1, SLC25A40, ACSF3, TMEM161B, MTG2, RNF180, SPRING1, RAB23, RAB34, NVL, NDUFAF7, CNN2, TNKS, KATNIP, GUCY1A1, NFIC, DCUN1D5, TMEM263, AMMECR1L, GRK3, ZNF598, RAB40C, ASL, INTS6L, PAPOLG, USP42, GLRA2, CDYL, CHPF2, C6orf136, PRUNE1, DET1, NR4A1, PPIE, ALG6, CIZ1, NCALD, NEURL4, PCYT2, GLT8D1, RAB5IF, TET2, EIF3I, RBCK1, ABCB9, SUGT1, CACNB4, GPBP1L1, UBE2Q2, SLC27A1, AGPAT4, VPS26C, MTMR14, NSUN4, NT5C2, RAD1, MIER2, SPP1, LRRC42, SRRT, MDGA1, ZNF692, TARS3, BBOF1, SNX13, DSTYK, SCLY, TRAK2, TBL1XR1, ZNHIT3, LPGAT1, MRTFA, SLCO5A1, PAX2, PITPNB, PPP1R37, PMPCB, ZFYVE21, EXOC6, URGCP, NTAN1, POLB, CDC42SE1, CD200, EVL, FARP2, HMGN5, CASKIN1, PDCD2L, COMMD6, NCS1, PPP3CC, OSBPL7, DIS3, GTPBP8, GAK, WDR25, USP8, PIGL, HS1BP3, SMAD5, HPS5, GALNT18, UBN1, SMG7, TRO, ENTREP2, CCM2, DYNC2H1, CAPN10, CDK20, MED23, ATG4D, ROCK1, WIPI1, RO60, ZDHHC20, PTPN2, HSPBP1, PHRF1, NGLY1, SNCA, AACS, PSMD11, CHRM3, ZBTB48, NOL4, ST3GAL3, MAN2A2, ASRGL1, SLC38A7, RFC2, DNPEP, MLX, SLAIN1, TADA2A, PXDN, ATG9A, PMM1, PRMT7, SNTA1, SPOP, NIFK, USP30, ULK1, TUBG2, RRN3, PIK3IP1, ADGRL1, RELN, FNDC3A, ATF7IP, TMEM131, TDRD7, TMEM117, FGD6, EME2, CUL7, TOP6BL, ATP9A, HYOU1, CEP131, TRIOBP, ING3, MSTO1, CIAO2A, PLCH2, HDAC3, TBC1D22B, CTDSPL, SMTN, GANC, NAP1L4, ERRFI1, PREB, NQO2, MRPL22, ALDH3A2, ADARB1, TANGO2, NAGK, ENTREP3, PGAP1, MPRIP, PPIL6, PCNX3, ELMOD1, SANBR, ANGEL1, HARS2, PIGF, LMTK1, MYG1, AKAP10, DICER1, DNM3, TEDC1, DNMT1, UBAP2, PDXDC1, SYBU, ATP1B3, OGT, NAXD, CBFA2T3, ADCY3, ECHDC2, IKZF4, DXO, CROCC, SCAMP3, MED16, TMX2, ZNF821, NOP16, UHRF2, TRAFD1, RASGEF1B, RAD51D, PLK4, CC2D1A, AKT2, EXOSC2, TOGARAM1, ASXL3, CADM3, ZNF569, TTYH3, TACC2, BAHCC1, NAA25, ACSBG1, UBAP2L, AGAP1, SGSM1, DBT, INTS15, PAQR3, PHF14, TMEM150A, CDCA3, LRP1B, RAB40B, BLOC1S6, NAPG, ADPGK, MOSPD2, BRAT1, TRMU, ACER3, NIPA2, TTI2, IVNS1ABP, SEZ6L2, CDAN1, GRM4, NAA16, ACTR1A, POP4, LSAMP, LRRC49, PICK1, EXOC7, SLC25A19, SMARCD1, ALKBH8, IKBKB, CARD19, ATG4A, B4GALNT1, DENND4B, CNEP1R1, BZW2, GSG1L, TOP3B, NUCB2, SLC9D1, NEIL1, BAIAP3, MPND, ARVCF, GIGYF2, RASA2, COASY, PITPNC1, PGAP2, KIRREL1, DECR2, VWA3A, TPST2, MOGS, FKBP14, STX17, TTYH1, HECW2, SRCIN1, BRCC3, RUFY3, PLEKHH3, HERPUD2, PMM2, MINK1, MAPK4, TCF4, YPEL5, FAM107B, TLCD3A, AFMID, MED20, RBFOX3, SENP1, CENPX, ARHGEF9, SLCO1C1, C2CD2L, PRKACB, DZIP1, ARID1B, TET1, MYT1L, CXXC4, ATP6V0A1, LAMTOR3, G2E3, RAD17, TOR2A, UBA6, NLGN1, ATP6V0A2, GGCX, DISP3, RSRP1, TLN1, WASHC5, AFTPH, NPHP4, PPARD, RUFY2, GGCT, GALNS, AP3B2, EIF6, PEX14, PIP4K2C, AP4M1, VIPAS39, SLC38A2, MEGF8, TDG, TTLL11, PPP1CA, TRIM2, NISCH, ABRAXAS2, MOV10, LRCH1, CSGALNACT2, SCUBE1, CFAP119, NAGPA, LYNX1, GRK4, CNPPD1, RTKN, CCDC92, TYRO3, ZSCAN21, STK40, PABPC4, BCAR1, SNRK, EIPR1, ISYNA1, TIAM1, ADRM1, SDAD1, RABEP2, CDS1, ZSWIM7, WRN, DIABLO, SNX1, DOCK9, ROGDI, CUX2, OGFRL1, AKTIP, SNX25, USP33, PTEN, GAS6, AGPAT5, CCDC82, SCFD1, NAB1, FANCG, TPGS2, NFKBIE, SLC35B3, MINAR1, CPNE5, EED, ANKIB1, DENND1A, PIK3CB, PARP8, SYNE1, CNTNAP1, MYH10, WRAP73, IFNAR1, TRIM46, SMG1, POGK, PPP2R5C, PYCR1, UFM1, MRPS18C, TRIM26, ROBO1, CHCHD7, COQ8B, SGSM2, ANKRD27, CNTN6, PAF1, UBA1, ARHGEF10L, TGFBR1, BRMS1, FGFR1, AAMDC, VEPH1, LPCAT4, E2F6, GPR161, CEP192, SLC8A3, MTSS2, API5, POGZ, TBL3, CNNM3, BECN1, ABCA5, MARCHF8, P4HTM, EIF4E2, AUH, JAKMIP2, ZFX, OPHN1, SYVN1, ENO1, TMEM87B, MBD5, SLC4A3, RNPEP, SPNS2, EEIG1, TUT4, COPS7A, TBC1D22A, PAXIP1, MFSD1, SPNS1, N4BP1, KIAA1191, FOXRED1, ZDHHC5, INTS2, NDEL1, TRIM27, TSR1, HCFC2, UPF3A, MAEA, TRIM39, KLHL20, DAPK1, ADCYAP1, ARAP1, EBF4, FERMT2, ARFGAP2, FRMPD3, NDUFAF6, KMT5B, RALGPS1, PISD, SIN3B, TPCN2, HACL1, AP1S2, CDH9, SLC26A6, CTNND2, SCYL2, ABI2, RPS6KA4, MCRIP2, ABCC10, RSAD1, BRSK2, EXOSC8, TRIM28, NADSYN1, PLOD2, TVP23A, YDJC, SPTBN2, PTCHD1, KLHDC8B, ABHD5, RIMBP2, CDK10, PPP6R2, MOB4, HMGXB3, POLR3H, GZF1, ARHGEF7, ZNF263, KCNQ3, IDI1, NUB1, GSTM1, RFX1, TMEM165, RASGRF1, WDFY3, ADCK1, DCAF10, FBXW7, LUC7L, RNASEH2B, RPS6KL1, STARD3NL, PIP5K1C, HGH1, PCGF2, MTRF1L, CNNM1, RYK, PPIL3, NR2C1, TBC1D32, MOK, TOP1MT, LIN54, DENND5A, LSM14B, TRIO, DCAF4, HNRNPAB, CEP295, ATXN3, METTL26, DTX3, TUBE1, SVOP, SLC45A1, SH2B1, FCHO2, TBC1D24, CHKB, ATXN7L2, GIPC1, SASS6, ATL2, BMP2K, WWC2, RPS6KA3, CFAP298, MAP3K20, SPRED3, MAST1

Column: Table_1.xlsx-Fig_5A-C-gene_human
Genes (22): GET1-SH3BGR, GRIK1, DSCAM, NRIP1, TRAPPC10, MORC3, PFKL, PDE9A, SETD4, RRP1B, SOD1, DYRK1A, RSPH1, TTC3, TIAM1, SLX9, LTN1, PTTG1IP, BRWD1, PRMT2, SUMO3, RBM11

Column: Table_1.xlsx-Fig_5A-C-gene_name_human
Genes (18): PFKL, DYRK1A, MORC3, GET1-SH3BGR, NRIP1, RSPH1, TRAPPC10, PDE9A, RRP1B, SETD4, PTTG1IP, PRMT2, BRWD1, DSCAM, LTN1, SLX9, RBM11, SOD1

Column: Table_1.xlsx-Fig_5D-gene; Table_1.xlsx-Fig_5D-gene_name
Genes (52): PIGP, UBE2G2, DYRK1A, ADARB1, TRAPPC10, SUMO3, PTTG1IP, RRP1B, MCM3AP, GABPA, ETS2, HUNK, CCT8, HEMK2, SCAF4, RSPH1, USP16, VPS26C, RRP1, CHAF1B, PCP4, MORC3, GRIK1, DOP1B, GET1, RWDD2B, CSTB, JAM2, TTC3, PRDM15, SLC37A1, LTN1, DSCAM, HLCS, POFUT2, PSMG1, SLX9, AGPAT3, TIAM1, PFKL, PCNT, SOD1, BRWD1, ZBTB21, SETD4, ATP5PF, PDXK, CFAP410, YBEY, GET1-SH3BGR, LSS, HMGN1

Column: Table_1.xlsx-Fig_5E-gene; Table_1.xlsx-Fig_5E-gene_name
Genes (12): HEMK2, POFUT2, YBEY, HMGN1, USP16, GRIK1, RWDD2B, SETD4, TTC3, VPS26C, ZBTB21, PRMT2
